Paper: PMC9968350 (part 2 of 2)
Source: Rummagene, which extracts columns of genes from supplementary tables. Genes are given as human symbols even where the study used another organism, and not in the table's order.

Column: 41537_2023_338_MOESM3_ESM.xls-Sheet1-Unnamed_3
Caption: By leveraging transcription-neuroimaging spatial correlation analysis, we found that expression measures of 166**2**  Supplementary file 2
Genes (1691): AAAS, ABCA5, ABCC5, ABCC8, ABHD11, ABHD12B, ABHD4, ABLIM2, ACAT2, ACBD4, ACD, ACOT8, ACSBG1, ACSM5, ACSS3, ACTG1, ACTN4, ACTR3, ACVR1C, ACVRL1, ADAM8, ADAMTS19, ADAMTSL3, ADCYAP1, ADGRA1, ADIRF, ADK, ADPRHL1, ADRB1, AFAP1L1, AFAP1L2, AFTPH, AGA, AGAP3, AGO1, AGO3, AHI1, AIF1, AIG1, AJAP1, AKAP14, AKR1C1, AKR1C3, AKR7A2, ALDH1A3, ALDH9A1, ALKAL2, ALOX5, ALOX5AP, ALPK1, ALS2, ALS2CL, AMH, AMMECR1, AMT, AMZ1, ANK1, ANKH, ANKRD24, ANKRD27, ANKRD34C, ANKRD37, ANKRD49, ANKRD9, ANKS1A, ANKS3, ANKZF1, ANO3, ANP32E, ANTXR2, AP1G2, AP1S3, AP3B1, AP3S1, APBB1IP, APOC1, APOL2, APOLD1, AR, ARAP3, ARC, ARFGEF3, ARHGAP10, ARHGAP18, ARHGAP26, ARHGAP6, ARHGDIA, ARHGEF10L, ARHGEF17, ARID5B, ARK2N, ARL15, ARL16, ARL4C, ARL5A, ARPC5, ASAP1, ASAP2, ASB13, ASB2, ASCL2, ASGR1, ASGR2, ASH2L, ASS1, ASTE1, ASTN2, ATG16L1, ATOH7, ATOSA, ATP10A, ATP2B4, ATP4A, ATP6V0A2, ATP6V1C1, ATP6V1G1, ATP6V1H, ATP8B1, ATXN2L, ATXN7L2, AUNIP, AUTS2, AVEN, AVPI1, BAAT, BAG3, BAIAP2L2, BAK1, BBC3, BBS1, BCL2L2, BCL3, BCL7A, BDKRB2, BHLHE40, BICC1, BICDL1, BICRAL, BIRC3, BIVM, BLNK, BMAL1, BMP8A, BMPER, BMS1, BRD7, BRF1, BRINP1, BRINP3, BTBD7, BTBD8, BTNL9, BUD13, C10orf105, C11orf68, C11orf97, C16orf86, C1QA, C1QB, C1QC, C1QL3, C1orf162, C1orf174, C1orf50, C1orf53, C22orf39, C3, C3orf18, C6orf118, C6orf47, C9orf72, CA4, CA7, CA8, CABLES2, CABP1, CABP7, CACHD1, CACNA1A, CACNA1G, CACNA1H, CACNA1I, CACNA2D2, CACNA2D3, CACNG2, CACNG8, CALHM2, CALHM6, CAMK1D, CAMK2D, CAMK2N1, CAMKK2, CAPN15, CASK, CASP3, CASP6, CASQ1, CAVIN3, CBLN2, CBX7, CC2D2B, CCBE1, CCDC112, CCDC136, CCDC14, CCDC146, CCDC177, CCDC47, CCDC57, CCDC6, CCDC90B, CCL27, CCN1, CCNH, CCNI, CCNL1, CCNL2, CCNO, CCR1, CCSER1, CCT5, CCT6B, CD163L1, CD52, CD83, CD84, CD86, CD99L2, CDC27, CDC40, CDC42EP3, CDH11, CDH7, CDKL1, CDKN1B, CDON, CEACAM19, CEBPA, CEBPB, CELSR3, CEMIP, CENATAC, CEP15, CEP192, CEP290, CEP57, CETN2, CETN3, CFAP119, CFAP61, CFAP65, CFAP69, CFAP90, CFD, CFLAR, CFP, CHCHD6, CHGA, CHML, CHMP1A, CHRD, CHRM1, CHRNA2, CHRNA3, CHST9, CITED2, CITED4, CKB, CKMT1B, CLDN12, CLEC16A, CLEC18B, CLEC2L, CLEC4G, CLEC9A, CLGN, CLIP1, CLPS, CLPSL1, CLXN, CMAS, CMYA5, CNNM1, CNTN1, CNTN5, CNTN6, CNTNAP5, COCH, COL11A2, COL23A1, COL4A4, COL5A1, COL5A2, COL6A1, COL7A1, COLEC12, COPS4, CORO6, COXFA4L2, CPAMD8, CPNE6, CPNE7, CPNE8, CPNE9, CPSF1, CPVL, CRABP1, CREG1, CREG2, CRH, CRHBP, CRIP3, CRYGS, CSDC2, CSF1R, CTIF, CTNNAL1, CUX1, CUX2, CX3CR1, CYB5D2, CYB5R3, CYP2E1, CYRIB, DAAM1, DACH1, DACH2, DAP, DAPL1, DAW1, DAZAP1, DCBLD2, DCLK2, DCLRE1A, DCP1A, DCPS, DDA1, DDX27, DDX31, DDX3Y, DDX54, DENND1B, DENND3, DENND4B, DEPDC5, DERL1, DERL2, DESI2, DGCR8, DHCR24, DHCR7, DHRS1, DHRS9, DHX35, DIAPH1, DIRAS1, DLG5, DLGAP2, DMKN, DNA2, DNAH12, DNAH6, DNAJC4, DNAJC5G, DOK4, DOT1L, DPH5, DPH7, DPP7, DPP8, DPY19L2, DPYS, DPYSL3, DRAXIN, DRC2, DRD1, DRD2, DSEL, DTX3, DUSP1, DUSP22, DUSP7, DUT, DVL2, DYDC2, DYNLT5, ECE1, ECHS1, ECM1, EDARADD, EDNRA, EDNRB, EEPD1, EFNA5, EGFL7, EGR1, EGR2, EHD2, EIF1AY, EIF4E1B, EIF5A2, ELF2, ELMO2, ELMOD3, EML5, EML6, EMX1, ENKD1, ENO1, ENTREP2, EPB41, EPC2, EPCAM, EPDR1, EPHA6, EPHB2, EPHB6, EPHX1, EPHX4, ERC2, ERICH3, ERICH5, ERRFI1, ESRRG, ETFRF1, ETNPPL, ETV5, EVI2B, EVL, EXOC4, EXOC6, F12, FABP3, FABP7, FADS6, FAM117B, FAM120C, FAM153A, FAM162A, FAM162B, FAM216A, FAM217B, FAM43A, FAM76B, FAM78A, FAM78B, FAM89B, FASTKD3, FBLN7, FBN1, FBRS, FBRSL1, FBXL12, FBXO15, FBXO2, FBXO32, FBXO33, FBXO46, FCER1G, FCGBP, FCGR3A, FDFT1, FGD4, FGD5, FGF14, FGF17, FGF18, FGF9, FHIP2B, FHOD1, FHOD3, FIG4, FKBP11, FKBP1B, FKRP, FLRT2, FLT3, FMN1, FMN2, FMR1, FNDC3B, FNDC4, FNDC5, FOSB, FOXC1, FOXF1, FOXF2, FOXN3, FOXP1, FOXQ1, FRZB, FSTL1, FSTL5, FUOM, FXR1, FYB1, FYRD1, FZD1, FZD10, FZD3, FZD4, FZD6, FZD7, G0S2, GABRA3, GABRA5, GABRB2, GABRG3, GALNTL5, GAP43, GAREM1, GCNA, GCNT1, GCNT4, GDA, GDPD2, GDPD5, GFRA2, GGA2, GGTA1, GHDC, GIGYF1, GK, GLCCI1, GLI3, GLIPR1, GLIS1, GLRA2, GMFB, GNAL, GNG12, GNG13, GNG2, GNPTAB, GNRH1, GOLGA8A, GOLM1, GOLT1A, GPC4, GPD1, GPD2, GPER1, GPR158, GPR160, GPR161, GPR162, GPR19, GPR26, GPR34, GPR4, GPR88, GPX3, GPX7, GRB14, GRIA1, GRIK1, GRIK5, GSAP, GSDMB, GSKIP, GTF2F2, GTF2H5, GUCY1A1, GYG2, H2BC12, HACD4, HACL1, HAPLN4, HAUS8, HBQ1, HCLS1, HCST, HDAC4, HDAC6, HDAC7, HEATR3, HECW1, HERC6, HES6, HEY1, HEY2, HIC2, HIF3A, HIGD1B, HIVEP2, HMOX2, HPCAL4, HR, HRH2, HRK, HS3ST1, HS6ST1, HS6ST2, HSBP1, HSD11B1, HSF4, HSPA1A, HSPBAP1, HTR1A, HTR1F, HTR2C, HTR5A, HYLS1, ICA1, ICAM2, ID2, IER2, IER5, IER5L, IFFO1, IFI27, IFNLR1, IFT122, IFT172, IFT22, IFT25, IFT54, IGDCC4, IGFALS, IGFBP2, IGFN1, IGSF3, IGSF6, IGSF9B, IKBKB, IL13RA1, IL13RA2, IL1RAP, IL33, IL34, IL6R, ILRUN, IMPACT, INA, ING5, INHBA, INPP4B, INPP5B, INPP5E, INSM2, INSR, INTS6L, INTS8, INTS9, IPO5, IQSEC1, IRF2BP1, ITFG2, ITGA11, ITGA2B, ITGAM, ITGB2, ITGB7, ITIH5, ITPK1, ITPR1, JADE1, JAKMIP3, JAM2, JDP2, JMJD6, JPT1, KALRN, KANK3, KAT2A, KAT6B, KAT8, KBTBD11, KCNAB3, KCNB1, KCNE5, KCNG1, KCNH4, KCNIP3, KCNJ12, KCNJ14, KCNJ3, KCNK3, KCNN3, KCNQ1, KCNS1, KCTD12, KCTD4, KCTD9, KDM7A, KHDC4, KHDRBS3, KIAA0753, KIAA0825, KIAA1217, KIF25, KIFC2, KIRREL2, KIZ, KLF12, KLF2, KLF9, KLHDC9, KLHL1, KLHL13, KLHL15, KLHL20, KLHL21, KLHL25, KLK10, KLK7, KRABD3, KREMEN1, KRT19, KRT31, KYAT1, KYNU, L2HGDH, LAG3, LAMA3, LAMA5, LAMC1, LANCL2, LAPTM5, LARGE1, LAT, LAT2, LBH, LCLAT1, LCN15, LCP1, LCTL, LDAF1, LDB2, LDHA, LEMD2, LGALS2, LGALS8, LGI1, LILRB4, LIMK2, LIN7A, LIN9, LINGO3, LIPH, LIX1, LMBR1L, LMO3, LMTK2, LNX2, LRCH1, LRFN5, LRP1B, LRP2BP, LRRC17, LRRC28, LRRC32, LRRC4, LRRC42, LRRC75B, LRRFIP1, LRRFIP2, LRRK1, LRRK2, LRRN2, LRRN3, LRRTM3, LRRTM4, LRTM2, LSM3, LSM4, LST1, LTB, LTK, LUZP2, LY6D, LY86, LY96, LYPD1, LYPD5, LYPD8, LYSMD4, LYST, LZTFL1, MACO1, MACROD2, MAD2L2, MADCAM1, MAFB, MAFF, MAGED1, MAGI3, MAML1, MAN1A1, MAN1C1, MANEAL, MAP2K1, MAP2K3, MAP3K13, MAP3K14, MAP3K3, MAP3K6, MAPK1, MAPK4, MAPK8IP1, MARF1, MAST4, MAT2B, MATCAP1, MATN2, MBD3, MBOAT2, MBTPS1, MC1R, MCF2L, MCTP2, MCTS1, MCUB, MCUR1, MDGA2, ME1, MED9, MEF2A, MEF2C, MEI1, MELTF, METTL24, MGA, MGAT4C, MGAT5B, MGST1, MGST2, MIB2, MICAL3, MIMS2, MINK1, MIX23, MKNK2, MKRN2, MLLT10, MLLT6, MLXIPL, MMD, MMP28, MOB1B, MOB2, MOCS1, MOK, MOSPD1, MOSPD2, MOXD1, MPEG1, MPI, MPV17L2, MRGBP, MRGPRF, MRNIP, MRPL43, MRPL49, MRPS26, MRPS30, MRPS31, MRPS33, MSMO1, MSRB3, MTBP, MTCL1, MTUS2, MUC20, MX1, MYB, MYBBP1A, MYBPHL, MYC, MYH7B, MYL12B, MYL5, MYL6, MYLK2, MYO15A, MYO16, MYO19, MYO1F, MYO5C, MYOM1, MYRIP, N4BP1, N4BP2L1, NAAA, NAALAD2, NABP1, NAGK, NAGPA, NALF1, NAPEPLD, NAV2, NBAS, NBDY, NCALD, NCAM1, NCAM2, NCK2, NCOR2, NDN, NDST3, NDUFA10, NDUFAF8, NDUFC2, NEB, NEDD9, NEFL, NEGR1, NEIL1, NELFE, NEU4, NEURL3, NEUROD1, NFIX, NFKB1, NFKBIA, NGB, NGEF, NHLRC1, NIBAN1, NIPAL2, NIT2, NKAIN1, NKAIN2, NKAIN4, NKTR, NKX1-2, NKX6-3, NLK, NLRP3, NMU, NNAT, NNMT, NOL3, NOP2, NOP53, NOPCHAP1, NOS2, NOTCH4, NOVA1, NOXA1, NOXO1, NPC2, NPM2, NPTX1, NPTX2, NPY, NR1D1, NR1D2, NR2C1, NR2F1, NR2F2, NR3C1, NR4A1, NREP, NRGN, NRIP1, NRSN1, NSMAF, NSUN5, NT5DC3, NT5M, NTN4, NTRK3, NUAK1, NUMB, NUP35, NUPR1, NUTF2, NVL, NXPH3, NYAP2, OAS1, OBSL1, ODAD2, ODAD4, ODF2L, OLFM1, OLFM4, ONECUT1, ONECUT2, OPN3, OPN4, OPRK1, ORMDL2, OSBP2, OSBPL1A, OSBPL3, OSBPL5, OSBPL6, OSGEP, OSTN, OVGP1, OVOL2, P2RX6, P2RY12, P2RY13, P3H1, P3H3, PAICS, PAIP1, PALLD, PALMD, PAPSS2, PARG, PARP16, PARP2, PARVB, PCCA, PCDH17, PCDH8, PCDHB10, PCDHB12, PCDHB14, PCDHB9, PCGF1, PCNT, PCNX2, PCOLCE2, PCSK1, PDCL3, PDE11A, PDE4A, PDE4D, PDE7B, PDGFRL, PDIA2, PDIA5, PDLIM2, PDLIM4, PDPN, PDSS1, PDZRN3, PEA15, PEG10, PER1, PER2, PFKFB2, PGAP3, PHF8, PHLDB2, PHPT1, PHYH, PHYHD1, PIAS2, PID1, PIDD1, PIF1, PILRA, PIM1, PIP5K1B, PIR, PIRT, PJVK, PKD1, PKIA, PKNOX2, PLA2G7, PLAAT1, PLAG1, PLAGL1, PLB1, PLCB1, PLCB2, PLCB4, PLCD4, PLCG2, PLCXD1, PLEKHA6, PLEKHG5, PLEKHH3, PLEKHM2, PLEKHO1, PLPP4, PLPP7, PLS3, PLXDC1, PLXDC2, PLXNB2, PLXND1, PM20D2, PMEPA1, PNISR, PNOC, POGLUT2, POLD3, POLDIP2, POLN, POLR2G, POU2F2, POU6F1, PPARD, PPARGC1A, PPARGC1B, PPCS, PPDPF, PPFIA2, PPFIA4, PPIB, PPL, PPP1R1A, PPP1R3E, PPP1R3F, PPP3CC, PPP4R4, PRB1, PRB2, PRC1, PRDM2, PRDX1, PRDX4, PREP, PRICKLE1, PRKCD, PRKCG, PRMT2, PRMT7, PRMT9, PRPH2, PRRT2, PRRT3, PRSS1, PRSS3, PRSS35, PSAT1, PSMB1, PSME1, PSPC1, PSTPIP1, PTCHD4, PTER, PTGER3, PTGER4, PTGIS, PTGR3, PTH1R, PTPMT1, PTPRB, PTPRC, PTPRR, PTPRT, PURB, PVALB, PVR, PXYLP1, PYCR3, PYDC1, QTMAN, R3HDM1, RAB11FIP3, RAB23, RAB27B, RAB37, RAB3B, RABEP2, RABL2A, RAC2, RAD52, RAD54B, RADIL, RAI1, RAI2, RALGPS2, RANBP17, RANBP9, RAP1B, RAP2B, RAPGEF2, RARB, RASA3, RASAL1, RASAL3, RASD2, RASGEF1B, RASGRF1, RASSF3, RBBP7, RBM8A, RBMS1, RBP1, RCAN2, RCC1, RCC2, RCN1, RCN3, RELL2, REPIN1, RERE, RERG, RESF1, RESP18, RET, RFK, RFLNB, RFPL1, RFPL2, RFXAP, RGS10, RGS11, RGS12, RGS14, RGS16, RGS18, RGS7, RHBDD2, RHBDF2, RHBDL3, RHOBTB1, RHOBTB2, RHOC, RIIAD1, RILP, RIMS2, RIMS3, RIOX2, RIPOR2, RLF, RMDN2, RMP64, RNASE6, RNASEH2A, RNASET2, RND1, RNF112, RNF113A, RNF138, RNF144A, RNF150, RNF208, RNF220, ROBO1, ROBO2, ROM1, RORA, RORB, RPA2, RPH3A, RPN2, RPS6KA3, RPUSD2, RRAGB, RRAGD, RRP7A, RSAD1, RSKR, RSPO3, RSU1, RTEL1, RTN4RL2, RTP1, RUFY1, S100A10, S100Z, SAMD9, SAMD9L, SAT2, SATB1, SATB2, SAXO4, SCAI, SCAMP5, SCCPDH, SCN1A, SCN3B, SCN7A, SCN9A, SCPEP1, SCRT1, SCX, SDK1, SEC11C, SEC14L1, SEC16A, SEC31B, SEC61A2, SELPLG, SEMA3D, SEMA4A, SEMA4C, SEMA5B, SEMA6D, SEPHS1, SERF2, SERTAD4, SETBP1, SETD6, SF3B1, SFI1, SFMBT2, SFRP1, SFRP2, SGPP2, SH3BGRL3, SH3BP1, SH3GL1, SH3GL3, SH3RF1, SHD, SHMT2, SHROOM2, SHROOM3, SIAE, SIGIRR, SIL1, SIPA1L1, SIPA1L2, SIRT4, SKAP2, SKIDA1, SLA, SLC12A4, SLC12A8, SLC15A3, SLC15A4, SLC16A8, SLC17A6, SLC17A8, SLC19A2, SLC20A2, SLC22A23, SLC24A4, SLC25A28, SLC25A34, SLC25A37, SLC25A41, SLC27A6, SLC29A1, SLC29A4, SLC2A5, SLC35A4, SLC35C1, SLC37A1, SLC37A3, SLC38A1, SLC38A2, SLC39A13, SLC39A14, SLC39A8, SLC44A5, SLC45A4, SLC47A1, SLC5A6, SLC6A13, SLC6A15, SLC6A6, SLC9A5, SLCO2A1, SLCO4A1, SLF1, SLIT3, SLITRK3, SLITRK5, SMAD7, SMAP1, SMCO2, SMOC2, SMYD4, SNAPC2, SNAPC5, SNCG, SNRK, SNRNP35, SNTG1, SOCS5, SOHLH1, SORBS3, SORCS3, SOWAHA, SOX11, SOX5, SPACA6, SPAG4, SPAG5, SPARC, SPATA18, SPATA20, SPATA33, SPEG, SPHK2, SPMIP6, SPTB, SPTBN4, SPTBN5, SQOR, SRA1, SRARP, SRD5A1, SRPK1, SRPK3, SSBP1, SSC4D, SSH3, SSTR1, ST3GAL6, ST8SIA1, ST8SIA5, STAC2, STAMBPL1, STARD3NL, STARD5, STARD9, STAT4, STEAP2, STK36, STK40, STPG1, STRADA, STRBP, STUM, STX6, STX7, STXBP3, STXBP5L, STXBP6, STYK1, SULF2, SUMF1, SUMO3, SUSD3, SUSD5, SVOP, SYCP2, SYNE4, SYNPO, SYT10, SYT12, SZT2, TAC1, TAF1C, TAFA2, TAP1, TAPBP, TARBP1, TBC1D1, TBC1D16, TBCE, TBX19, TBX3, TC2N, TCAIM, TCAP, TCEAL1, TCERG1, TCERG1L, TCF7L1, TCF7L2, TCOF1, TCTN2, TDRD7, TDRD9, TDRKH, TEDC2, TENM2, TEPSIN, TESPA1, TEX29, TEX30, TFRC, TG, TGM1, THAP10, THBS3, THEM4, THOC1, THSD4, THTPA, TIAM2, TICAM1, TIMP2, TIPE3, TJP2, TK1, TKFC, TLE2, TLNRD1, TLR1, TMC8, TMEFF2, TMEM120A, TMEM127, TMEM132E, TMEM145, TMEM158, TMEM17, TMEM170B, TMEM176A, TMEM184B, TMEM196, TMEM200A, TMEM204, TMEM223, TMEM244, TMEM267, TMEM38A, TMEM39B, TMEM44, TMEM67, TMEM74, TMEM74B, TMEM86B, TMOD1, TMSB10, TMSB4X, TMTC1, TNFAIP1, TNFRSF25, TNFSF12, TNNC2, TNNT2, TNRC6C, TOMM34, TPK1, TPST2, TRABD, TRAF3IP3, TRAM2, TRAPPC2L, TREM2, TRERF1, TRIM32, TRIM35, TRIM36, TRIM52, TRIM54, TRIM7, TRIM9, TRMT1, TRMT11, TRMT61B, TRPC3, TRPM3, TRPV1, TRPV2, TSHZ1, TSHZ3, TSLIG1, TSLIG3B, TSNAXIP1, TSPAN13, TSPAN2, TSPAN9, TSPYL2, TTC21A, TTC28, TTC39B, TTC39C, TTLL12, TTPA, TUBB, TUBB2A, TUBB2B, TUBB4B, TUBB8, TUBD1, TUBGCP6, TUSC3, TUT4, TWIST1, TWNK, TXN, TXNL4A, UBE2D2, UBE2S, UBN1, UBP1, UBXN10, UBXN8, UCHL3, UCP3, UHMK1, UIMC1, ULK3, UNC79, UPF3A, UPP1, URM1, UROS, USP13, USP28, USP45, UST, UTRN, VAMP7, VAMP8, VAPA, VAT1L, VAV1, VBP1, VCAN, VGLL4, VILL, VIM, VIPR1, VIPR2, VSTM2L, VWA3A, VWA5A, VWC2, VWF, WDFY4, WDR1, WDR19, WDR31, WDR75, WDR81, WDR86, WDR90, WHAMM, WIPF2, WNT3, WNT7B, WWC2, XYLT2, YBX2, YJU2B, YPEL4, ZBBX, ZBED5, ZBED8, ZBTB16, ZBTB21, ZBTB34, ZBTB45, ZBTB7A, ZCCHC17, ZCCHC2, ZCCHC3, ZCCHC8, ZDBF2, ZDHHC11, ZDHHC21, ZDHHC22, ZFHX2, ZFPM2, ZFR2, ZFTA, ZFYVE27, ZFYVE28, ZFYVE9, ZIC1, ZIC3, ZMAT4, ZMIZ1, ZNF112, ZNF133, ZNF142, ZNF148, ZNF165, ZNF222, ZNF226, ZNF229, ZNF232, ZNF250, ZNF257, ZNF267, ZNF268, ZNF273, ZNF333, ZNF337, ZNF34, ZNF358, ZNF362, ZNF385D, ZNF395, ZNF398, ZNF436, ZNF487, ZNF502, ZNF540, ZNF541, ZNF586, ZNF598, ZNF630, ZNF641, ZNF655, ZNF684, ZNF7, ZNF727, ZNF77, ZNF782, ZNF783, ZNF786, ZNF789, ZNF8, ZNF821, ZRANB2, ZSCAN26, ZSCAN29, ZSCAN5A, ZSCAN9, ZSWIM4, ZYX
